Paper: PMC5689177
Source: Rummagene, which extracts columns of genes from supplementary tables. Genes are given as human symbols even where the study used another organism, and not in the table's order.

Column: 12014_2017_9168_MOESM3_ESM.xlsx-Tabelle1-Gene_name
Caption: with the SC calculated by Isella et al. was possible for 187 out of 20**3**  Additional file 3. Table S2. Significantly altered proteins in colorectal tumors
Genes (188): KCTD14 SPARC P4HA1 GDA CAVIN1 RTKN STEAP4 PALM GOLGA4 NOP2 VSNL1 MSH6 SLC25A22 MRC1 OCIAD2 NUP155 PRSS8 LHPP GAP43 SMARCA4 PES1 NCAM1 AEBP1 RRP1 ASPN OAS2 CPD MX1 MLKL SEC16A ANK2 PNN LAMB3 EPS8L1 CAVIN3 IDI1 TMED5 DIS3 HEXIM1 CAPN6 GSTM2 DPT EHD2 MAOB DMD CPA3 RRM2 MUC6 LTBP1 RCN3 NCBP1 COL6A5 CRYAB TMEM165 TNXB SNCG FOLR2 UCHL1 ATP8A1 POF1B PYCR1 COL28A1 BCAM ADH1C HSPB6 CALB2 GOLGA2 PLIN4 CEBPZ OSBPL3 ARMCX3 GPRC5A REG4 TIMP1 CANT1 CMA1 F13A1 ITIH5 LMO7 TPSAB1 LOXL2 MFAP5 GALNT6 WDR43 GALE STRN4 LSR TMEM87A LTBP2 MARCKSL1 PLOD2 CD5L PLP1 CGREF1 CAVIN2 RCC2 TTN SRRM2 ASCC2 CEACAM5 COX17 MAPKAPK2 MYBBP1A RSL1D1 LAMB2 RNASE1 GALNT7 MAD1L1 FABP3 ATP1A2 B4GALNT2 SPINT2 L1CAM LUM AOC3 DPEP1 LMCD1 ERGIC3 DCN CADM3 FABP4 ITGA7 PRELP APOA2 KLK1 ATXN2L PGM5 SYNM IFITM1 ALDOB DES TPPP PRPH ENG EPHB3 PLAUR AGTRAP COL8A1 MAD2L1 TGOLN2 DNAJC10 GRPEL1 CHGA PROM1 OLFML1 FILIP1L IGFBP7 FKBP10 PTGS1 THBS2 LAD1 PRPF40A RNF126 HSPA14 OGN SLC7A5 GPNMB EPB41L3 TM9SF4 GALNT3 FAP OLFM4 TPPP3 MUC13 FKBP9 DDX21 FHL1 KRT18 CKB SERPINB5 SORBS2 SLC16A3 GNAO1 WFDC2 CFL2 DSP CD82 CYP2S1 SLC26A3 SRSF4 GTF2F1 PYCR2 FAT1 DSG2 CSTF3 COL12A1 TK2 MAL2
